Paper: PMC11566039
Source: Rummagene, which extracts columns of genes from supplementary tables. Genes are given as human symbols even where the study used another organism, and not in the table's order.

Column: jiae210_supplementary_data.docx-0-Gene_Symbol
Genes (16): ACSM2B ALAS1 ALKBH7 BCKDK BDH1 COQ8B FPGS LDHA MRM2 OGDHL OMA1 OXCT1 PDK1 PDK2 PDK3 SDHAF2

Column: jiae210_supplementary_data.docx-2-Gene_Symbol
Genes (25): ABCB10 ACAD9 ACADM ACADVL ATP5F1A ATP5F1B ATP5F1C ATP5F1D ATP5MG ATP5MK ATP5PB ATP5PD ATP5PO CPT2 CS DMAC2L ETFDH HADHA HADHB HMGCL PC PDHA1 PDHB SOD2 TFAM

Column: jiae210_supplementary_data.docx-4-Gene
Genes (9): ACADVL FASN HMGCR LDHA LDLR PDK1 PDK2 PDK3 SREBF2
